Paper: PMC10272019
Gene lists read by software from the paper's tables and supplementary files (Rummagene). Names were converted to human gene symbols, whatever the organism studied; row order is not kept.

Column: v1.xml-Table_1-Loci_gene
Genes (7): APOL1, GATM, HLA-DQA1, ITLN1, MYH9, SLC13A3, SLC4A1
